Paper: PMC8350206
Gene lists read by software from the paper's tables and supplementary files (Rummagene). Names were converted to human gene symbols, whatever the organism studied; row order is not kept.

Column: JCSM-12-1064-s004.xlsx-Supp_Table_6-Gene
Caption: men and women across the lifespan (age range 18–89 years old, Supporting Information, Figure **S1**)  Table S1. Supporting information  Click here for additional data file
Genes (56): ABLIM2 ADH1B ADI1 AHNAK ATP5F1C BCS1L BRD3 CACNG1 CES2 CIRBP COQ9 CRADD CTNNA1 CYB5R3 CYRIA ECHDC2 FHIT FUBP1 GANAB GLG1 GLUL GOT1 HNRNPM HTT IL18 ILF3 KDM3B LAMP1 LRRC47 LTBP2 LYVE1 MAPRE3 MDH1 NDUFAF5 NENF NOL3 NUP85 NUP98 NXN PACSIN2 PACSIN3 PCBP2 PFKFB2 PTGES2 RPA1 SF3B2 SFPQ SLC16A3 SNCG SNRPA SRSF5 SRSF7 STAT5A SZRD1 TJP2 UPF2
